Paper: PMC7775549
Source: Rummagene, which extracts columns of genes from supplementary tables. Genes are given as human symbols even where the study used another organism, and not in the table's order.

Column: Table_5.DOC-0-Gene
Caption: Click here for additional data file
Genes (11): ADGRV1, CHRNA4, CHRNB2, PRRT2, WDR45, TSC2, FLNA, SCN1A, GABRG2, GABRA1, LGI1

Column: Table_5.DOC-0-Gene_1
Caption: Click here for additional data file
Genes (13): CHRNB2, CHRNA2, GABRD, GRIN2A, ACADS, GRIN2B, RELN, SCN1A, SCN3A, DEPDC5, SCN9A, LGI1, CHRNA4

Column: fgene-11-591434.nxml--Gene
Caption: results led to 9 patients (9/86, 10.5%) having a clinically significant change in diagnosis (**Table 2**)  Clinical and genetic characteristics of the patients who obtained a clinically significant change in diagnosis after reinterpretationGRIN2ARELNDEPDC5GABRG2SCN3ASCN9A
Genes (6): GABRG2, GRIN2A, RELN, DEPDC5, SCN9A, SCN3A
